Paper: PMC10212708
Gene lists read by software from the paper's tables and supplementary files (Rummagene). Names were converted to human gene symbols, whatever the organism studied; row order is not kept.

Column: CPR-56-e13468-s002.docx-1-Gene
Caption: X chromosome. About 500 bp fragments encompassing SNPs sites were amplified by primers (Table **S1**)  Table S1. Primers of SNPs on X chromosome Table S2. Sequences of primers used for RT‐PCR  Click here for additional data file
Genes (13): AFP, CDX2, SOX1, GAPDH, TFAP2C, GATA3, FOXA2, KRT7, SOX17, TP63, ELF5, PAX6, MESP1
